Paper: PMC9121553 (part 4 of 6)
Gene lists read by software from the paper's tables and supplementary files (Rummagene). Names were converted to human gene symbols, whatever the organism studied; row order is not kept.

Column: 12993_2022_191_MOESM1_ESM.xlsx-Sheet2-Unnamed_3
Caption: Genes whose expression pattern correlated with DCX, COMT, and FMR**1**  Additional file 1: Workbook S1. DCX, COMT, and FMR1 hippocampal gene correlates
Genes (1305): ABCA7, ABCB1, ABCC12, ABCG2, ABCG5, ABO, ABTB1, ABTB3, ACOT11, ACOT6, ACOX2, ACSBG1, ACSL6, ACSM4, ACYP2, ADAD2, ADAMTS4, ADCY2, ADD3, ADGRA1, ADGRF5, ADGRG7, ADH1B, ADIRF, ADORA2B, ADRA1B, ADRA1D, ADRB3, AFAP1L2, AGBL4, AGFG2, AGMAT, AHCYL1, AHCYL2, AHNAK, AIFM3, AK4, AKR7A3, AKTIP, ALAD, ALDH1A1, ALDH2, ALDH3A1, ALDH3B1, ALDH4A1, ALDH5A1, ALDH6A1, ALDOA, ALDOC, ALKBH6, ALOX15, ALOX5, AMPD3, ANGPT4, ANKRD29, ANKRD33B, ANKRD34C, ANKRD35, ANO3, ANXA11, ANXA4, ANXA6, ANXA7, AOPEP, APOD, APOL1, APOL2, APOL3, APOL5, APOL6, AQP1, AQP3, AQP6, ARC, ARHGAP10, ARHGAP26, ARHGAP6, ARHGEF37, ARL1, ARLN, ARRDC2, ARSG, ART3, ASIC4, ASPA, ASPDH, ASPNAT, ATF7IP2, ATP10A, ATP6V0A4, ATP6V1E1, ATPAF1, AVPI1, AZGP1, B2M, B3GNT7, B4GALNT2, B4GALT6, BAIAP2, BANK1, BATF2, BBLN, BCAM, BCAP31, BCAS1, BCL2L2, BCL6, BCL7B, BCO1, BDH1, BDKRB1, BFSP1, BHLHE40, BHLHE41, BICDL2, BLNK, BMP8A, BMP8B, BSPRY, BST2, BTBD16, BTC, BTN3A3, C10orf90, C12orf60, C14orf180, C16orf46, C1QL1, C1QTNF1, C1QTNF5, C1QTNF7, C1QTNF9B, C1S, C1orf115, C2CD4A, C4orf36, C5AR2, C7, CA11, CA13, CA2, CA4, CA6, CA7, CABLES1, CABP1, CABP7, CACNA1F, CACNA1S, CALHM1, CALHM4, CALML3, CAMKMT, CAPN3, CAPS2, CARD11, CARD16, CARNS1, CASQ2, CAST, CATSPERT, CBR1, CBX6, CBX7, CCDC159, CCDC28A, CCDC68, CCDC69, CCDC85B, CCDC9B, CCL19, CCL26, CCL5, CCM2, CCNI2, CCNP, CD163, CD163L1, CD200R1, CD209, CD22, CD244, CD302, CD33, CD3D, CD3E, CD4, CD5, CD52, CD59, CD7, CD74, CD9, CD99L2, CDC14B, CDC50B, CDH19, CDIP1, CDK18, CEBPA, CEBPB, CEMIP, CENPS-CORT, CFB, CFHR3, CGNL1, CHAD, CHADL, CHCHD10, CHI3L1, CHI3L2, CHIC1, CHN1, CHRNA2, CHRNB3, CIB4, CIITA, CIT, CITED1, CKMT1A, CKMT2, CLCA4, CLDN1, CLDN10, CLDN11, CLDN16, CLDN9, CLEC19A, CLEC2B, CLEC4G, CLEC9A, CLIC6, CLIP4, CLMB, CLMN, CLRN3, CLU, CMTM4, CMTM5, CMTM8, CMYA5, CNDP1, CNN1, CNP, CNTNAP1, COBLL1, COL14A1, COL17A1, COL23A1, COL4A3, COL5A3, COL8A2, COPRS, COPS7A, COPZ2, CORO6, CORT, COX14, COX4I2, COX5B, COX7A1, CP, CPEB1, CPLX1, CPLX3, CPM, CPNE9, CRACDL, CREB3L3, CRELD1, CREM, CRH, CRIPTO, CRIPTO3, CRY2, CSN2, CSRP1, CT45A5, CTBS, CTSA, CTSB, CTSD, CTSL, CTSO, CTSS, CX3CL1, CXCL10, CYB5R1, CYBRD1, CYGB, CYP17A1, CYP27A1, CYP2J2, CYP2S1, CYP46A1, CYP4F11, CYP4V2, CYS1, CYSTM1, DACT3, DAND5, DAPL1, DBNDD2, DBP, DDIT3, DDN, DDX53, DEFB1, DEMA1, DEPTOR, DES, DEXI, DGCR6, DGKB, DGKZ, DGLUCY, DHRS11, DIO2, DLC1, DMGDH, DMKN, DNAH17, DNAJC5G, DOCK10, DOK2, DOK7, DRAM1, DSC1, DTNA, DUSP3, DUSP6, DZIP1, EAF2, ECHS1, EDN3, EEIG1, EFCAB14, EFCC1, EFEMP1, EFR3A, EGR3, EGR4, EHD3, ELL2, ELOVL1, ELOVL7, EMB, EMC2, EMC7, EMCN, EML2, ENDOD1, ENDOU, ENPEP, ENPP2, ENPP5, ENPP6, EOGT, EPAS1, EPB41L2, EPB41L4B, EPDR1, EPHX1, EPHX2, EPHX4, EPM2A, ERBB3, ERMN, ERMP1, ESPNL, ESR1, ETFDH, ETNPPL, ETS2, ETV7, EVI2A, EVI2B, EVPL, EXTL1, EYA4, F11, F13A1, FA2H, FABP4, FABP6, FADS6, FAM120A, FAM151A, FAM153A, FAM162A, FAM174A, FAM178B, FAM47E, FAM78A, FAXDC2, FBP1, FBP2, FBXL16, FBXO2, FBXO40, FBXW4, FCRL1, FCRL2, FDX2, FERMT1, FFAR4, FGF1, FGL2, FHIT, FHL2, FHL5, FHOD1, FKBP2, FKBP8, FMN1, FMO2, FOLR1, FOXO4, FXYD1, FXYD3, GABARAPL1, GABRA4, GABRD, GAL, GAL3ST1, GALNT15, GALNT6, GBP1, GBP2, GBP3, GBP4, GCAT, GCC2, GCH1, GCLC, GCSAM, GDF10, GFRA4, GGT5, GGTA1, GHITM, GHR, GIMAP2, GIMAP7, GJB1, GJB6, GJC2, GLB1L3, GLDN, GLP2R, GLRA1, GLUD1, GLUD2, GLUL, GM2A, GNA14, GNA15, GNG13, GNG7, GNPTG, GOLT1A, GP5, GPC5, GPER1, GPIHBP1, GPR143, GPR158, GPR3, GPR37L1, GPR62, GPRC5B, GPT, GRAMD2A, GRAMD2B, GRB7, GREB1, GRIA4, GRIN2C, GRPR, GSAP, GSDMA, GSDMC, GSG1L, GSN, GSTA3, GSTO1, GUK1, GYG1, GZMB, GZMH, H2AC6, H4C8, HABP4, HACD4, HADHB, HAP1, HAPLN2, HDAC11, HDDC2, HERPUD1, HEXIM1, HHATL, HIBADH, HIGD1A, HIGD1B, HIPK4, HLA-B, HLA-C, HLA-DMB, HLA-DPA1, HLA-DRA, HLA-E, HLA-F, HLF, HNF4A, HOXD1, HPN, HRC, HRCT1, HRH3, HS1BP3, HS3ST3B1, HSD17B3, HSD17B6, HSPB7, HTATIP2, HTR1F, HYAL1, IBSP, ICAM3, ICAM5, ICOSLG, IDH3A, IFI27, IFI6, IFIT1, IFIT2, IFIT3, IFITM1, IFITM10, IFITM2, IFITM3, IGFBP7, IGFN1, IGIP, IGLL5, IGSF23, IKBKE, IKZF3, IL12RB1, IL15RA, IL17D, IL18R1, IL1R1, IL1RAP, IL2RA, IL2RB, IL6ST, ILRUN, IMPG1, INKA2, INMT, INPP4B, INPP5A, IP6K3, IPCEF1, IQCK, IQSEC1, IRAG1, IRAG2, ISCU, ISG15, ISM1, ITGB7, ITK, ITM2B, ITM2C, ITPK1, ITPKA, ITSN2, JADE2, JAML, JCAD, JCHAIN, JDP2, JMJD8, JPH2, KANK1, KATNAL2, KAZALD1, KAZN, KCNA1, KCNAB2, KCNG3, KCNH6, KCNJ1, KCNJ10, KCNJ12, KCNJ13, KCNJ4, KCNK1, KCNK13, KCNK15, KCNK17, KCNK4, KCNN4, KCNS3, KCTD17, KIAA0040, KIAA1217, KIAA1671, KIF1C, KISS1R, KL, KLF16, KLF9, KLK4, KLK5, KLK6, KLK7, KLKB1, KLRB1, KLRC3, KLRD1, KLRK1, KNG1, KREMEN2, KRT17, KRT5, KRT86, KY, KYNU, LAMP2, LAYN, LCN1, LCNL1, LDB3, LDHD, LDLRAP1, LGALS3BP, LGI2, LGI3, LGI4, LGR5, LHFPL1, LHFPL6, LHPP, LILRB5, LIMS2, LINGO3, LIPH, LMAN1L, LMBRD1, LMCD1, LMOD1, LMOD3, LMTK1, LONRF3, LPAR1, LPAR3, LRMDA, LRP11, LRPAP1, LRRC15, LRRC38, LRRC8C, LRRK1, LRTM1, LST1, LTBP2, LY6K, LY75, LY75-CD302, LY96, LYLDT1, LYNX1, LYPD5, LYRM9, LYVE1, LZTR1, M1AP, MAG, MAGIX, MAL, MAN1C1, MAP2K1, MAP3K5, MAP3K7CL, MAP7, MAPK3, MAPK4, MARCO, MB, MBNL2, MBP, MCHR1, MED29, MEGF11, MERTK, MFAP3L, MFAP5, MFRP, MGLL, MGP, MKX, MLPH, MLXIPL, MMP3, MOBP, MOCS1, MOG, MR1, MRO, MRPL2, MRPL28, MRPL34, MS4A14, MS4A15, MS4A4A, MS4A6A, MSC, MSRB3, MT1A, MT1E, MT1F, MT1H, MT1M, MTLN, MTMR10, MVP, MX1, MXRA7, MYBPC1, MYH11, MYH13, MYH14, MYH7B, MYL3, MYL9, MYLK, MYLK4, MYO7A, MYOM1, MYPN, MYPOP, MYRF, MYRIP, NACC2, NCEH1, NCOR2, NDUFA7, NDUFAF8, NDUFB5, NDUFS3, NDUFV3, NEBL, NECAB2, NECAB3, NEFH, NEIL2, NENF, NET1, NEU4, NFE2L1, NFKBIB, NHERF2, NINJ2, NIPAL2, NIPAL3, NIPAL4, NKG7, NKX3-1, NKX6-2, NMRK2, NPAS4, NPC2, NPHS1, NPL, NPPC, NPY2R, NQO1, NR0B1, NRAP, NT5E, NTPCR, NTRK1, NTSR2, NUDT16, NUDT18, NUDT22, NUDT7, NWD1, OAF, OAS1, OAS2, OAS3, OASL, OGDHL, OGFRL1, OMD, OPALIN, OPN4, OR2H2, OR7A5, OSBPL1A, OSCP1, OSTF1, OTOF, OTOGL, OTUB1, P2RX2, P2RX6, P2RX7, P2RY14, P2RY2, PACSIN1, PADI1, PADI2, PALM2AKAP2, PAMR1, PANX2, PAPLN, PAQR5, PAQR6, PAQR8, PARM1, PARP3, PARVB, PAX5, PAX7, PBXIP1, PCARE, PCBD1, PCCA, PCDH15, PCP4, PCP4L1, PDE10A, PDE4C, PDE7B, PDE8A, PDE8B, PDGFRA, PEAK1, PEBP1, PEBP4, PER3, PERP, PGAM1, PGR, PHACTR2, PHYHD1, PIGP, PIP4K2A, PITPNM3, PKD1L2, PKD2L1, PKIB, PKIG, PKP4, PLA1A, PLA2G4A, PLA2G4D, PLA2G5, PLAAT3, PLAAT4, PLCD3, PLCH2, PLD3, PLEKHA2, PLEKHB1, PLEKHF1, PLEKHH1, PLEKHH2, PLIN1, PLLP, PLP1, PLPP1, PLPP7, PLSCR4, PLXDC1, PLXNB3, PMP22, PNKD, PNPLA5, POLD4, PON1, POU2AF1, PPARA, PPARD, PPIP5K1, PPL, PPM1H, PPP1R14A, PPP1R16B, PPP1R1B, PPP1R36, PPP1R3F, PPP2R5A, PPP4R4, PPP6R1, PRCD, PRDM5, PRELP, PRKCH, PRL, PROC, PRODH, PROS1, PRR13, PRR15, PRR15L, PRR18, PRR35, PRR4, PRRT3, PRRX1, PRSS3, PSG3, PTGS1, PTH1R, PTHLH, PTPA, PTPN3, PTPRC, PTPRH, PURA, PURB, PVALB, PYCR2, PYGM, RAB11FIP5, RAB17, RAB26, RAB37, RAB40B, RALB, RAMP1, RANBP3L, RANGRF, RAPGEF4, RAPGEF5, RASD2, RASGRP3, RASL10B, RASL11A, RASL12, RASSF3, RASSF4, RASSF5, RBMS3, RBP3, RBP7, RDH12, RECK, REN, RENBP, REPS2, RERGL, RETSAT, RFPL2, RFX6, RGCC, RGL3, RGN, RGS14, RGS4, RGS5, RHBDD2, RHBDL1, RHEB, RHOQ, RIDA, RILP, RILPL2, RIN1, RINL, RNASE1, RNASEL, RNF128, RNF144B, RNF6, ROM1, RORA, ROS1, RP1, RPH3A, RPS19BP1, RPS6KA4, RRBP1, RSAD2, RSPO4, RTBDN, RTKN, RTL4, RTP4, RUNX2, RYR1, S100A1, S100A13, S100A16, S100A6, S100B, S1PR4, S1PR5, SAA2, SAMD4A, SAMD9, SASH1, SBDS, SBSN, SCG2, SCN1A, SCN1B, SCN2B, SCPEP1, SCT, SDC4, SDHA, SDIM1, SDR16C5, SDS, SEC14L2, SEC14L5, SEC14L6, SELENBP1, SELENOV, SELENOW, SEMA3B, SEMA3D, SEPTIN4, SEPTIN8, SERGEF, SERINC4, SERPINB1, SERPINF1, SERTAD1, SETD3, SFRP5, SFTPC, SFXN5, SGCA, SGCZ, SGK2, SGMS2, SGPP2, SH2D1B, SH2D5, SH3BGR, SH3D19, SH3TC2, SHANK3, SHBG, SHE, SHISA8, SHROOM1, SIAE, SIGLEC1, SIL1, SIRPA, SKAP1, SKAP2, SLC14A1, SLC17A9, SLC19A3, SLC1A2, SLC20A2, SLC22A25, SLC22A9, SLC24A4, SLC25A18, SLC25A19, SLC25A22, SLC25A23, SLC25A35, SLC25A45, SLC25A48, SLC26A9, SLC2A11, SLC2A13, SLC2A4, SLC31A2, SLC35D3, SLC35F3, SLC35G2, SLC38A11, SLC38A8, SLC39A12, SLC39A8, SLC45A4, SLC46A2, SLC46A3, SLC48A1, SLC5A11, SLC60A1, SLC6A2, SLC6A8, SLC9A1, SLC9A2, SLC9A5, SLCO1A2, SMIM10, SMIM3, SMOC2, SMPDL3B, SNAPC5, SNCG, SNTA1, SNTB1, SNX3, SNX9, SOD2, SOD3, SOHLH1, SOWAHA, SOX13, SP100, SP7, SPARCL1, SPATA1, SPDEF, SPINK2, SPOCK2, SPOCK3, SPR, SPX, SQOR, SRL, SRPK3, SRPRA, SSPN, SSTR3, ST6GALNAC2, ST6GALNAC6, ST8SIA6, STAC2, STAR, STAT6, STEAP2, STIM1, STIMATE-MUSTN1, STING1, STN1, STRIP2, SUSD2, SUSD3, SUSD5, SYNE4, SYNGR4, SYNPO, SYNPO2, SYPL2, SYT12, SYT17, SYTL2, TAC3, TACC1, TACO1, TAF7L, TAFA4, TAGLN, TAMALIN, TANC1, TANGO2, TAPBP, TAPBPL, TECR, TEF, TESC, TESK2, TESPA1, TEX11, TF, TFE3, TFEB, TGFBR2, TGFBR3, TH, THBS4, THEM4, THY1, TIAM1, TIMP3, TINAGL1, TINCR, TIPE1, TJP2, TLCD4, TLR4, TMBIM1, TMC1, TMC6, TMEM125, TMEM141, TMEM143, TMEM144, TMEM178A, TMEM184B, TMEM205, TMEM229A, TMEM235, TMEM243, TMEM272, TMEM278, TMEM38A, TMEM42, TMEM61, TMEM63A, TMEM71, TMEM87B, TMPRSS3, TMT1A, TMT1B, TNFAIP6, TNFRSF14, TNFSF10, TNFSF12-TNFSF13, TNFSF13, TNFSF13B, TNNT1, TNS1, TNS3, TOLLIP, TOM1, TOMM34, TPCN1, TPD52L1, TPI1, TPK1, TPMT, TPRG1L, TPSAB1, TPST2, TRIM25, TRIM66, TRPA1, TRPM2, TRPV2, TRPV3, TRPV4, TSC22D4, TSPAN8, TSPYL2, TTC22, TTC7B, TTLL11, TTR, TUBA3D, TUBA4A, TUBA8, TUBG2, TXLNB, TYRO3, TYROBP, UAP1L1, UBE2E2, UBL4B, UBTD1, UGP2, UGT8, UNC13C, UNC80, UPP2, UROS, USP2, USP45, USP53, UTS2, VAMP1, VAMP3, VAMP8, VAV1, VAV3, VDAC1, VIPR1, VPREB3, VSX1, VWA1, VWA5A, VWA5B2, VWA7, VWC2L, WASF3, WASL, WFDC1, WIPF1, WIPI1, WNT10A, WNT6, WNT9B, XAF1, XYLT2, YPEL2, ZBP1, ZBTB7A, ZBTB7B, ZCCHC24, ZFP57, ZFYVE21, ZFYVE28, ZMAT3, ZNF365, ZNF385A, ZNF483, ZNF831

Column: 12993_2022_191_MOESM1_ESM.xlsx-Sheet3-Unnamed_1
Caption: Genes whose expression pattern correlated with DCX, COMT, and FMR**1**  Additional file 1: Workbook S1. DCX, COMT, and FMR1 hippocampal gene correlates
Genes (1449): A2M, A2ML1, A4GALT, AANAT, ABCB1, ABCC11, ABCC3, ABCC6, ABCG2, ABHD11, ABHD14A-ACY1, ABHD14B, ABHD15, ABHD17A, ABHD4, ABI3, ABI3BP, ABTB1, ACAA1, ACACB, ACADS, ACADVL, ACAN, ACAP1, ACBD4, ACBD7, ACOT1, ACOT6, ACOX2, ACP6, ACR, ACSF2, ACSL5, ACTN4, ACY1, ADAM15, ADAM33, ADAM8, ADAMTSL2, ADAMTSL4, ADCY4, ADGB, ADGRD2, ADGRE1, ADGRE2, ADGRE5, ADHFE1, ADIG, ADIRF, ADORA2B, ADRB1, ADRB2, ADSS1, AEBP1, AFAP1L2, AGFG2, AGT, AGTRAP, AIFM2, AIFM3, AK1, AK7, AK8, AKAP19, AKR1C3, AKR7A3, ALDH1L1, ALDH2, ALDH3B1, ALDH4A1, ALDH6A1, ALDH7A1, ALDOC, ALOX5AP, ALPL, ALS2CL, AMPD3, AMT, ANGPTL2, ANGPTL4, ANGPTL6, ANGPTL8, ANKRD35, ANKRD54, ANKRD65, ANKRD66, ANKRD9, ANO1, ANO7, ANXA1, ANXA2, ANXA2R, AP5S1, APOBEC3D, APOBEC3F, APOBEC3G, APOBR, APOC1, APOC2, APOE, APOL1, APOL2, APOL3, ARAP1, ARHGAP25, ARHGAP27, ARHGAP30, ARHGAP31, ARHGAP6, ARHGAP9, ARHGDIB, ARHGEF10, ARHGEF15, ARHGEF16, ARHGEF26, ARID5A, ARMH1, ARPC1B, ARSA, ARSG, ASIC4, ASL, ATP10A, ATP13A4, ATP1A2, ATP1B2, ATP4B, ATP5F1D, ATP8B3, AVPI1, AXL, B2M, B3GNT7, B3GNT9, BAD, BAG3, BAIAP2L2, BAIAP3, BARX2, BATF2, BBOF1, BBOX1, BCAM, BCAN, BCAP31, BCAT2, BCL3, BCL6, BCO2, BDH2, BEST1, BGN, BHLHE41, BLVRB, BMP7, BMPR1B, BSG, BST2, BTBD19, BTD, BTG4, BTN3A2, BTN3A3, C10orf105, C10orf62, C10orf67, C11orf16, C11orf97, C14orf180, C16orf54, C16orf86, C16orf89, C16orf96, C19orf25, C1QA, C1QL1, C1QL2, C1QTNF12, C1QTNF8, C1R, C1orf87, C22orf15, C2orf92, C4B, C5AR1, C7orf57, C8orf90, C9orf50, CA4, CA5A, CABCOCO1, CACNG6, CALHM5, CAMP, CAPN12, CAPS, CAPSL, CARD10, CARD19, CARD6, CARMIL1, CASKIN2, CASP10, CASP4, CASP5, CASTOR1, CATIP, CATSPERD, CAVIN1, CBR1, CBY3, CCDC13, CCDC154, CCDC159, CCDC17, CCDC170, CCDC190, CCDC200, CCDC3, CCDC33, CCDC60, CCDC69, CCDC78, CCDC80, CCDC88B, CCDC89, CCDC9B, CCL2, CCM2L, CCNP, CCR10, CCR7, CD164L2, CD27, CD300LB, CD302, CD34, CD4, CD58, CD59, CD63, CD74, CD79B, CD81, CD82, CD9, CDA, CDC50B, CDHR4, CDK2AP2, CEBPA, CEBPB, CEBPD, CERS1, CFAP100, CFAP107, CFAP126, CFAP144, CFAP157, CFAP161, CFAP184, CFAP251, CFAP276, CFAP299, CFAP45, CFAP46, CFAP52, CFAP53, CFAP58, CFAP65, CFAP70, CFAP73, CFAP77, CFAP90, CFAP95, CFAP96, CFAP99, CGB7, CGNL1, CH25H, CHAD, CHADL, CHCHD10, CHDH, CHI3L1, CHI3L2, CHPT1, CHST12, CHST6, CHST7, CIB1, CIBAR2, CIITA, CIMAP1B, CIMAP1C, CIMAP1D, CIMAP3, CIMIP2B, CIMIP6, CITED4, CKMT2, CLDN10, CLDN5, CLDND2, CLEC14A, CLEC1A, CLEC2B, CLEC3B, CLIC2, CLMB, CLU, CLXN, CMC4, CMTM5, CMTM8, CNGA4, COBLL1, COL16A1, COL17A1, COL20A1, COL5A3, COL7A1, COMT, COPZ2, COQ9, COX14, COX7A1, COXFA4L2, CPQ, CPT1A, CRACR2B, CRIP1, CRLF1, CROCC2, CRYL1, CSF1, CSF3R, CSPG4, CSPG5, CSRP1, CST3, CTDSP1, CTF1, CTNS, CTSA, CTSD, CTSF, CTSH, CTSL, CTSW, CTSZ, CXCL16, CXCL3, CXCL5, CYB561A3, CYB5R3, CYBA, CYP11A1, CYP17A1, CYP26C1, CYP27A1, CYP4F11, CYP4V2, CYS1, CYSRT1, CYSTM1, CYTH4, DACT2, DAW1, DBI, DBP, DBX2, DCXR, DDIT3, DDO, DEF6, DEGS2, DENND2B, DEXI, DGCR6, DGLUCY, DHRS3, DHRS4L2, DHRS7B, DHX58, DIO2, DIPK2B, DLEC1, DNAAF3, DNAAF6, DNAAF8, DNAH1, DNAH12, DNAH2, DNAH3, DNAI1, DNAI2, DNAI3, DNAI4, DNAJB13, DNAJB2, DNAJC22, DNAJC4, DNMT3L, DNPEP, DNPH1, DOCK6, DPEP2, DPP7, DRAM1, DRC1, DRC10, DRC11, DRC12, DRC7, DRC8, DRD4, DTHD1, DTNA, DTX3L, DUSP15, DYDC2, DYNLRB2, DYNLT4, DYNLT5, ECE1, ECH1, ECHDC2, ECM2, ECT2L, EDEM2, EEF1AKMT1, EEIG1, EFCAB11, EFCAB12, EFEMP1, EFEMP2, EFHD2, EFNA1, EGFL7, EGFL8, EGLN3, EHD2, EHD4, EIF4EBP3, ELF1, EMCN, EMID1, EMILIN1, EML3, EMP2, EMP3, ENDOU, ENG, ENHO, ENKD1, ENKUR, ENPEP, ENPP3, ENTPD2, ENTREP1, EOGT, EPAS1, EPHX1, EPHX2, EPN2, EPS8L2, EPSTI1, ERAS, ERG, ESAM, ETV7, EVA1B, EVA1C, EXOSC7, EXPH5, F3, FAH, FAHD2B, FAM107A, FAM110D, FAM167A, FAM186A, FAM3A, FAM47E, FAM81B, FANK1, FAXDC2, FBLN2, FBXO2, FCER1G, FCGRT, FDXR, FES, FGF1, FGF11, FGF22, FGFRL1, FGGY, FGR, FHAD1, FHL5, FIBIN, FILIP1L, FITM1, FKBP2, FKBP8, FLACC1, FLT1, FLT3LG, FMO4, FNDC7, FOSL1, FOXJ1, FOXS1, FRMPD2, FSTL3, FTH1, FTL, FXYD5, G6PC3, GAB3, GABRE, GALR2, GAS2L1, GAS6, GASK1A, GATA2, GBP3, GCAT, GCSH, GDF1, GDNF, GDPGP1, GEM, GFAP, GGT1, GGT5, GHDC, GIMAP1, GIMAP2, GIMAP6, GIPC3, GJA3, GJB6, GLIPR2, GLUD1, GLUL, GM2A, GMFG, GMPR, GNA14, GNGT2, GNLY, GNPTG, GOLGA8R, GPC5, GPER1, GPR108, GPR137B, GPR143, GPR146, GPR17, GPR35, GPR37L1, GPR42, GPRC5A, GPRC5B, GPRC5C, GPSM3, GPT, GRAMD1C, GRAMD2A, GRAMD2B, GRAP, GRHPR, GRIN2C, GRIN3B, GSDMD, GSN, GSTK1, GSTM2, GSTM4, GSTO1, GSTT2B, GUK1, HAAO, HACL2, HADHB, HAGHL, HAMP, HAP1, HBD, HCLS1, HCST, HEBP1, HEPACAM, HEPN1, HERC5, HEXA, HFE, HHIPL1, HHIPL2, HIGD1B, HIGD2A, HLA-A, HLA-B, HLA-C, HLA-DRA, HLA-E, HLA-F, HLX, HMGCL, HMX1, HOATZ, HOGA1, HOPX, HRC, HS1BP3, HSD17B14, HSD17B6, HSD17B8, HSD3B7, HSH2D, HSPA12B, HSPA2, HSPB6, HSPB7, HSPB8, HTRA1, HYAL1, ICAM1, ICAM2, ICAM3, ID1, IFFO2, IFI27, IFI27L2, IFI30, IFI35, IFI6, IFIT1, IFIT3, IFITM1, IFITM10, IFITM2, IFITM3, IFNAR2, IFT27, IL12A, IL13RA1, IL17D, IL17RB, IL17RC, IL20RA, IL32, IL6R, INHA, INPP5D, IQCH, IQCK, IRAG1, IRF1, IRF9, ISG15, ISOC2, ITGA7, ITGB4, ITGB5, ITGB6, ITGB7, ITIH5, ITM2C, ITPKB, ITPR3, ITPRID2, ITPRIPL2, IVD, IZUMO4, JAML, JMJD8, JOSD2, KANK1, KANK3, KAT2B, KCNJ16, KCNJ8, KCNK7, KCNMB1, KCNU1, KDELR3, KIAA0040, KIF19, KIF6, KLF15, KLF2, KLF4, KLHDC9, KLHL21, KNCN, KNDC1, KPNA7, KREMEN2, KRTAP5-9, KRTCAP2, LAIR1, LAMB2, LAMP1, LAMTOR1, LAMTOR4, LAX1, LAYN, LBX2, LCA5L, LCAT, LCN12, LCP2, LDHD, LGALS1, LGALS2, LGALS3, LGALS3BP, LGALS9, LGI4, LHCGR, LHFPL1, LHPP, LIMS2, LINGO3, LINGO4, LIPF, LMCD1, LMF1, LMNA, LMNTD1, LMNTD2, LMO2, LOC441239, LPAR3, LPIN3, LPP, LRMDA, LRP10, LRP2BP, LRP4, LRRC18, LRRC23, LRRC25, LRRC43, LRRC46, LRRC51, LRRC56, LRRC70, LRRC71, LSP1, LST1, LTB, LTBP3, LTBR, LTC4S, LY96, LYL1, LZTR1, MAK, MAP3K11, MAP3K19, MAP3K6, MAP3K7CL, MAP3K8, MAPK12, MAPK3, MAPK4, MARCHF10, MARCHF2, MARVELD2, MAT1A, MATN2, MB, MCRIP2, MED29, MERTK, METRN, METTL26, MFGE8, MFSD2A, MGARP, MGMT, MGST1, MGST2, MID1IP1, MIF4GD, MISP3, MLC1, MMP19, MMRN2, MOB2, MOB3C, MOCS1, MORN5, MPV17, MRAP, MRGPRF, MRNIP, MRO, MROH6, MRPL41, MSLN, MSRB2, MT1E, MT1F, MT1M, MT1X, MT2A, MT3, MTARC2, MTCP1, MTMR11, MTSS2, MUC1, MUC20, MUSK, MVP, MX1, MX2, MXRA8, MYBPC1, MYCBPAP, MYEOV, MYL3, MYO1C, MYO1F, MYO1G, MYO7B, MYOM1, MYOZ1, MZB1, NACC2, NAGLU, NAPSA, NAT14, NCF1, NCMAP, NDRG2, NDUFAF3, NDUFAF8, NDUFS7, NEK8, NENF, NEU4, NFATC1, NFATC2, NFKBIA, NHERF1, NHERF2, NHERF4, NHLRC4, NINJ1, NKAIN4, NKG7, NKX6-1, NLRC5, NLRX1, NMB, NME3, NME9, NMI, NMUR1, NOS3, NOTCH4, NOXA1, NPC2, NPIPB11, NPIPB6, NPNT, NQO1, NR0B1, NR1H2, NR1H3, NRN1L, NT5E, NTN5, NTSR2, NUCB1, NUDT17, NUDT22, NUDT7, NUDT8, NUPR1, NXNL2, OAF, OAS2, OAS3, OASL, OAZ2, OCEL1, ODAD1, ODAD3, ODAD4, OLAH, OLIG1, OLIG2, OPLAH, OR2H2, OR7C1, ORAI3, OSCP1, OSGIN1, OSMR, OVOL1, OXER1, P2RX4, P2RY2, PAAF1, PACSIN3, PAMR1, PAPLN, PAQR5, PAQR6, PAQR7, PAQR8, PARP10, PARP12, PARP14, PARP3, PARP9, PATL2, PBXIP1, PCBD1, PCSK7, PCTP, PDGFA, PDGFB, PDLIM2, PEA15, PEAR1, PEBP4, PEX10, PEX11G, PGAM2, PGAP3, PGAP6, PGC, PGGHG, PGM1, PHEX, PHF11, PHKG1, PHLDA3, PHLDB3, PHYHD1, PI16, PIERCE1, PIEZO1, PIGV, PIK3IP1, PIPOX, PIR, PIRT, PKD1L1, PKIG, PLAAT3, PLAAT4, PLAC8, PLAT, PLAU, PLCD1, PLCD3, PLEC, PLEKHA4, PLEKHB1, PLEKHF1, PLEKHH2, PLEKHN1, PLEKHO2, PLIN1, PLIN4, PLIN5, PLK5, PLOD3, PLPP1, PLSCR1, PLSCR4, PLTP, PLXDC1, PLXNB3, PMP22, PNKD, PNPLA2, PNPLA7, PODN, POLD4, POLR3H, PON1, PON2, PON3, POU2AF3, POU5F2, PPARA, PPARD, PPIC, PPM1J, PPP1R13L, PPP1R3C, PPP1R3E, PPP1R3G, PPP2R5A, PRAM1, PRCD, PRCP, PRELP, PRICKLE3, PROB1, PRODH, PRR22, PRR29, PRRG2, PRX, PSENEN, PSMB10, PSMB11, PSMB8, PSMB9, PSME2, PSTPIP1, PTDSS2, PTGDR2, PTH1R, PTK6, PTPRCAP, PTRH1, PXDC1, PYCARD, PYCR2, PYDC1, PYGM, RAB20, RAB31, RAB34, RAB3IL1, RAB43, RAC2, RAMP1, RAMP2, RAMP3, RANBP3L, RANGRF, RAPGEF3, RARG, RARRES2, RASAL3, RASGRP4, RASIP1, RASL12, RASSF4, RBCK1, RBKS, RBPMS, RCSD1, RDH16, REEP6, REM1, RENBP, RETSAT, RGCC, RGN, RGS11, RGS20, RGS22, RHBDF1, RHBDF2, RHBDL1, RHOC, RHOJ, RHPN2, RIBC1, RIBC2, RIDA, RILP, RILPL2, RIN3, RIPK3, RLBP1, RNASE1, RNASET2, RND2, RNF135, RNF144B, RNF167, RNF224, RNF32, RNPEPL1, ROM1, ROPN1L, RORC, RPGR, RPH3AL, RPL3L, RPS6KA4, RRAD, RRAS, RREB1, RSPH1, RTKN, RTP4, RUNX1, RUNX3, RYR1, S100A11, S100A13, S100A14, S100A16, S100A2, S100A3, S100A6, SAT1, SAXO4, SAXO5, SCAMP2, SCAMP4, SCARA3, SCARB1, SCARF1, SCARF2, SCGB2A1, SCRN2, SCUBE2, SDC4, SDCBP2, SDF4, SDR42E2, SDS, SDSL, SEC14L2, SEC14L4, SEC14L6, SEC16B, SELENBP1, SELENOM, SELENOV, SEMA3G, SEPTIN1, SERPINA1, SERPINA3, SERPINB1, SERPINB6, SERPINB9, SERTAD1, SFT2D1, SFXN5, SGSH, SHC2, SHE, SHFL, SHISA4, SHROOM1, SIDT2, SIPA1, SIRPG, SIRT2, SLC10A1, SLC11A1, SLC12A3, SLC12A4, SLC12A9, SLC13A5, SLC14A1, SLC15A3, SLC16A11, SLC23A1, SLC25A18, SLC25A28, SLC25A35, SLC25A48, SLC27A1, SLC27A3, SLC27A5, SLC2A5, SLC34A3, SLC35D2, SLC35H1, SLC38A12, SLC38A3, SLC39A13, SLC3A2, SLC41A1, SLC43A1, SLC44A2, SLC44A3, SLC47A2, SLC48A1, SLC49A3, SLC4A4, SLC50A1, SLC51B, SLC52A3, SLC5A4, SLC5A9, SLC66A3, SLC6A16, SLC6A8, SLC7A10, SLC8B1, SLC9A9, SLCO2B1, SMAD7, SMARCD2, SMIM3, SMIM5, SMOC2, SMOX, SNTA1, SNTB1, SOCS1, SORBS3, SORCS2, SOX13, SOX17, SOX18, SOX8, SP100, SP110, SP140L, SPAAR, SPACA9, SPAG6, SPAG8, SPARCL1, SPATA18, SPATA20, SPATA24, SPATA3, SPATA4, SPATA6, SPATS1, SPEF1, SPI1, SPMIP6, SPOCD1, SPOCK2, SPPL2B, SPRY2, SPSB1, SQOR, SQSTM1, SRARP, SREBF1, SRGN, SRPK3, SRPX, SSC5D, SSH3, SSPN, ST6GALNAC1, ST6GALNAC2, ST6GALNAC4, ST6GALNAC6, STARD8, STAT5A, STAT6, STBD1, STING1, STMND1, STOML3, STPG3, STUB1, STX11, SUGCT, SWI5, SYNE3, SYNGR2, SYTL1, SYTL4, TAGLN, TAL1, TAMALIN, TAP1, TAPBP, TAPBPL, TAS1R1, TBX2, TBX3, TBX6, TBXA2R, TCEA2, TCEA3, TCF7, TCIRG1, TCL1A, TCN2, TECR, TEKT1, TEKT3, TEKT4, TENT5B, TESC, TEX26, TEX264, TFAP2E, TFEB, TFF3, TGFB1, TGFB3, TGM2, TGM3, THBS3, THEMIS2, TIE1, TIMP1, TIMP3, TIMP4, TINAGL1, TLCD1, TLCD2, TLR2, TM9SF1, TMBIM1, TMCO4, TMEM102, TMEM106A, TMEM129, TMEM134, TMEM141, TMEM150A, TMEM156, TMEM176B, TMEM179B, TMEM184A, TMEM184B, TMEM190, TMEM204, TMEM205, TMEM219, TMEM222, TMEM223, TMEM238, TMEM243, TMEM255A, TMEM270, TMEM35B, TMEM37, TMEM42, TMEM45B, TMEM51, TMEM54, TMIGD2, TMPRSS5, TMPRSS9, TMT1A, TNFAIP3, TNFRSF14, TNFRSF1A, TNFRSF1B, TNFSF12, TNFSF12-TNFSF13, TNFSF13, TNK2, TNNI3, TNS1, TNXB, TOB1, TOGARAM2, TOM1, TOR4A, TP53AIP1, TPCN1, TPP1, TPPP2, TPPP3, TPST2, TRAF1, TRAF3IP2, TREM1, TREX1, TRIL, TRIM22, TRIM29, TRIM38, TRIM47, TRIM7, TRIM8, TRPM4, TSC22D3, TSC22D4, TSNAXIP1, TTC16, TTC29, TTC34, TTLL10, TTLL6, TTLL9, TTYH1, TUBA4B, TXNRD2, TYK2, TYMP, TYROBP, TZMP1, UAP1L1, UBA7, UBTD1, UBXN11, UCN, UNC13D, UNC5CL, UNC93B1, UPB1, UPP1, USHBP1, VAMP3, VAMP5, VASN, VAX2, VEGFB, VMO1, VPREB3, VSIR, VWA1, VWA2, VWA3A, VWA3B, VWA5B1, WAS, WDR38, WDR93, WFDC1, WFS1, WIPI1, WTIP, XAF1, XYLT2, ZBTB7B, ZBTB7C, ZC2HC1C, ZC3H12A, ZC3H12D, ZCCHC24, ZCWPW1, ZDHHC1, ZDHHC11, ZDHHC24, ZFYVE21, ZMYND10, ZMYND12, ZMYND15, ZNF385A, ZNF469, ZNF580, ZNF688, ZP1
